Source: Rummagene, which extracts columns of genes from supplementary tables. Genes are given as human symbols even where the study used another organism, and not in the table's order.

Genes (1101): ABCA7 ABCB10 ABCC1 ABCF2 ABHD10 ABHD12 ABHD17B ABRAXAS2 ACAD8 ACADS ACADVL ACAT1 ACAT2 ACBD3 ACIN1 ACLY ACO2 ACOX1 ACP2 ACSS1 ACTB ACTG1 ACTN4 ACTR1A ACTR2 ACTR3 ADA ADAM10 ADAM15 ADAM17 ADAM22 ADAM9 ADGRL1 ADPGK ADRM1 AEBP1 AGA AGK AHSG AK2 AKR7A2 ALCAM ALDH3A2 ALDOA ALG3 ALG9 ANO6 ANP32B ANTXR1 ANXA11 ANXA2 ANXA6 AP2B1 APEX1 APLP2 APMAP APOH AQP3 ARG2 ARHGDIB ARL6IP1 ARL6IP6 ARPC1A ARPC1B ARSA ARSB ATIC ATL3 ATP1A1 ATP1A3 ATP1B1 ATP1B3 ATP2B4 ATP5F1A ATP5F1E ATP5MF ATP5PD ATP6V0A1 ATP6V1A ATP6V1B2 ATP6V1G1 ATPAF1 ATRN B2M B3GLCT B4GALT1 B4GAT1 BCAM BCHE BPNT2 BRK1 BSG BST1 BST2 BTN2A1 BTN3A1 BTN3A2 BTN3A3 BUB3 C1QBP C1QL1 C1orf35 C3 C8orf82 CAAP1 CACYBP CADM4 CALR CAND1 CANT1 CANX CAP1 CAPNS1 CAPZA1 CAPZB CAT CBX5 CCAR2 CCDC127 CCT2 CCT3 CCT4 CCT5 CCT6A CCT7 CCT8 CD151 CD1A CD1B CD1D CD1E CD226 CD274 CD28 CD320 CD37 CD38 CD3E CD3G CD4 CD46 CD48 CD5 CD53 CD55 CD59 CD6 CD68 CD69 CD7 CD70 CD72 CD79A CD81 CD82 CD84 CDC37 CDC42 CDC50A CDK6 CFL1 CHCHD2 CHCHD7 CHID1 CHLSN CHMP6 CHORDC1 CHPF CHST10 CHST11 CHST12 CISD2 CLCN3 CLDND1 CLEC2B CLGN CLIC1 CLSTN1 CLSTN3 CLTC CMC1 CNN2 CNP CNPY3 CNPY4 COLGALT1 COMT CORO1A CORO1C COTL1 COX20 COX6B1 COXFA4 CPD CPOX CPSF6 CPT1A CPT2 CPVL CR2 CRELD1 CRELD2 CRTAP CRYZ CS CSGALNACT2 CSNK2A1 CSNK2B CTBP2 CTBS CTPS1 CTSA CTSB CTSC CTSD CTSG CTSW CWC27 CXADR CYC1 DAG1 DARS1 DCXR DDB1 DDOST DDX1 DDX39B DDX42 DDX5 DECR1 DEK DENR DFFA DGCR2 DHCR7 DHPS DHRS4 DHX15 DHX16 DIPK1A DIPK2A DKC1 DKK3 DLD DNAJB11 DNAJC10 DNAJC11 DNAJC3 DNASE2 DOLPP1 DPM3 DPP10 DPP7 DPY19L1 DSG1 DUT DYNC1LI1 ECE1 ECH1 ECHS1 ECI2 EEF1A1 EEF1A2 EEF1B2 EEF1G EEF2 EFEMP1 EFNB1 EFTUD2 EIF2S1 EIF2S3 EIF3B EIF3CL EIF3D EIF3E EIF3I EIF3L EIF3M EIF4E EIF5 EIF5A ELAPOR1 ELAPOR2 ELAVL1 ELOVL1 ELOVL5 EMB EMC1 EMC10 EMC6 EMP3 ENO1 ENO2 ENPP1 ENPP4 ENTPD6 EPDR1 EPHA3 EPHB2 EPHX1 ERAP1 ERAP2 ERGIC1 ERGIC2 ERGIC3 ERLEC1 ERLIN2 ERMP1 ERO1A ERO1B ERP29 ERP44 ESYT1 ESYT2 ETFA ETHE1 EXOSC6 EXOSC7 EXOSC8 EXT2 EXTL3 F11R F2 FAHD2B FAM20B FAM3A FAM3C FAS FAT1 FBLN2 FDFT1 FKBP11 FKBP2 FKBP4 FKRP FKTN FLG2 FLOT1 FRG1 FSTL1 FUBP1 FUCA1 FZD1 G6PD GAA GALNT1 GALNT11 GALNT2 GALNT6 GALNT7 GANAB GAPDH GAR1 GBA1 GC GCNT4 GCSH GDE1 GDI1 GDI2 GFRA1 GGT1 GGT7 GIMAP1 GLA GLB1 GLG1 GLIPR2 GLMP GLOD4 GLUD1 GMPS GNAI2 GNAI3 GNAQ GNAS GNB1 GNB2 GNPAT GNPTAB GNPTG GNS GOLM1 GOLM2 GORASP2 GOSR2 GOT2 GPA33 GPAA1 GPC1 GPI GPR107 GPR180 GRN GRPEL1 GSR GSTO1 GSTP1 GUSB GXYLT1 GXYLT2 GZMA H6PD HACL2 HADHA HADHB HAT1 HCCS HDAC1 HDAC2 HDHD3 HEXA HEXB HHIP HLA-A HLA-B HLA-C HLA-E HMGB1 HMOX2 HNRNPA1 HNRNPA2B1 HNRNPA3 HNRNPC HNRNPD HNRNPDL HNRNPH1 HNRNPK HNRNPL HNRNPR HNRNPU HNRNPUL1 HNRNPUL2 HPRT1 HS2ST1 HSD17B10 HSD17B11 HSD17B12 HSD17B4 HSDL2 HSP90AA1 HSP90AB1 HSP90B1 HSPA4 HSPA8 HSPA9 HSPD1 HSPH1 HVCN1 HYOU1 ICAM1 ICAM2 ICAM3 IDH2 IDH3A IFNAR1 IFNAR2 IFNGR1 IGF2R IGSF8 IL1RAP IL2RG ILF2 INSR IST1 ITGA1 ITGA2 ITGA3 ITGA4 ITGA5 ITGA6 ITGAL ITGAV ITGB1 ITGB2 ITGB3 ITM2B ITM2C JAG2 JAM3 JKAMP JTB KARS1 KCNAB2 KCNK1 KDM1A KDSR KIAA2013 KIRREL1 KIRREL2 KREMEN1 KRT1 KRT10 KRT14 KRT2 KRT31 KRT5 KRT86 L1CAM LAIR1 LAMP1 LAMP2 LAMP3 LAP3 LCP1 LDHA LDHB LDLR LEF1 LEMD2 LEMD3 LEPROTL1 LETM1 LGALS3BP LGALS9 LGMN LIG1 LMAN1 LMAN2 LMAN2L LMBRD1 LMBRD2 LMF2 LMLN LMNB1 LMNB2 LNPEP LONP1 LPCAT1 LRFN4 LRP1 LRP10 LRP8 LRRC59 LRRFIP1 LRRN1 LSAMP LSM4 LSS LTF LUC7L2 LUC7L3 LY9 LYRM7 M6PR MACROD1 MAN1A1 MAN1A2 MAN2A1 MAN2A2 MAN2B1 MAN2B2 MANBA MAPRE1 MBLAC2 MBOAT2 MBTPS1 MBTPS2 MCAM MCCC2 MCM3 MCOLN1 MDH1 MDH2 ME2 MEGF9 MELTF MESD MFGE8 MFSD6 MGAT1 MGAT2 MGAT5 MGST3 MIF MINPP1 MIX23 MLEC MMAA MME MOGS MPPE1 MPZL1 MRC2 MRPL18 MRPS11 MRPS17 MRPS22 MSN MTCH2 MTHFD2 MTRF1L MTX2 MYADM MYL6 MYORG MZB1 NAGA NAGPA NAMPT NANS NAPA NASP NAXE NCAM1 NCEH1 NCR3LG1 NCSTN NDRG3 NDST2 NDUFA10 NDUFA11 NDUFA8 NDUFAB1 NDUFB11 NDUFS1 NDUFS2 NDUFS5 NDUFV1 NECTIN1 NECTIN2 NEU1 NHP2 NIPSNAP1 NIPSNAP2 NME2 NNT NOMO2 NOP2 NOP56 NOP58 NOTCH1 NOTCH2 NOTCH3 NPC1 NPC2 NPTN NRROS NSDHL NSUN2 NT5E NTPCR NUCLEOLIN NUP210 NUP37 NUP93 NXPE3 OAT OCIAD1 OCIAD2 OGFOD3 OPA1 OPA3 OSBP OSTC OSTM1 OXCT1 P2RX4 P3H1 P4HA1 P4HB PA2G4 PABPC4 PACC1 PAFAH1B1 PAICS PAK3 PANX1 PARK7 PARP1 PCBP1 PCBP2 PCCA PCCB PCNA PCYOX1 PCYOX1L PDF PDIA3 PDIA5 PDIA6 PDXP PECAM1 PES1 PEX11B PFN1 PGAM1 PGD PGK1 PGRMC2 PHB1 PHGDH PI16 PIGT PIGX PIP4P1 PITRM1 PKM PLA2G15 PLAUR PLBD2 PLD3 PLG PLOD1 PLOD3 PLRG1 PLSCR3 PLXNA1 PLXNB1 PLXND1 PM20D2 PMPCB PNMA2 PNN PODXL POFUT1 POFUT2 POFUT4 POGLUT1 POGLUT2 POLB POMGNT2 POMK POTEJ PPA2 PPIA PPIB PPIF PPIG PPM1G PPP1CC PPP2CA PPP2R1A PPP4C PPT1 PPT2 PRAF2 PRCP PRDX1 PRDX2 PRDX3 PRDX4 PRDX5 PRDX6 PRKCSH PRNP PRP4K PRPF19 PRPF38A PSAP PSMA1 PSMA3 PSMA4 PSMA6 PSMA7 PSMB1 PSMB2 PSMB8 PSMD1 PSMD13 PSMD2 PSMD4 PSMD7 PSME3 PTDSS1 PTGES3 PTK7 PTP4A2 PTPRA PTPRC PTPRF PTRH2 PTTG1IP PUF60 PXDN PXYLP1 PYCR1 QSOX2 RAB18 RAB21 RAB23 RAB2B RABAC1 RABL6 RAC1 RAC2 RACK1 RAET1L RALY RANBP1 RANBP10 RAP1B RB1 RBBP7 RBM25 RBM39 RCC2 RECK REEP5 RETREG1 RFNG RFTN1 RHBDD2 RHOA RNASEH2B RNASET2 RNF130 RNF149 RNF150 RNF167 RNMT ROMO1 RPA1 RPA2 RPL10 RPL10A RPL11 RPL12 RPL13A RPL14 RPL18 RPL18A RPL22 RPL24 RPL27A RPL28 RPL3 RPL30 RPL34 RPL36 RPL4 RPL5 RPL7 RPL7A RPL9 RPLP0 RPLP1 RPN1 RPN2 RPS11 RPS12 RPS16 RPS17 RPS2 RPS20 RPS3 RPS3A RPS4X RPS5 RPS6 RPS8 RPSA RSL1D1 RSRC2 RTCB RTN4 RTN4R RTN4RL2 RUSF1 RUVBL1 SAFB SAMM50 SCARB2 SCCPDH SCD5 SDF2L1 SDHA SDHB SEC13 SEC62 SEC63 SEL1L SEMA4A SEMA4D SEMA7A SERBP1 SERINC3 SERINC5 SERPINE2 SERPINF2 SEZ6L2 SF3A1 SF3A2 SF3A3 SF3B1 SF3B3 SFT2D3 SGTA SHMT2 SIDT2 SIGIRR SIRPA SIRPG SIT1 SLC11A2 SLC15A4 SLC17A5 SLC19A1 SLC1A4 SLC1A5 SLC25A1 SLC25A12 SLC25A22 SLC25A24 SLC25A4 SLC25A5 SLC26A6 SLC29A1 SLC30A7 SLC35F6 SLC38A2 SLC38A7 SLC38A9 SLC39A10 SLC39A14 SLC39A6 SLC39A8 SLC3A2 SLC43A1 SLC43A3 SLC44A1 SLC44A2 SLC4A7 SLC5A3 SLC5A6 SLC7A1 SLCO3A1 SLIT1 SMNDC1 SMU1 SNRNP40 SNRPB SNRPD2 SNRPD3 SNRPF SNU13 SNX1 SON SORD SORL1 SORT1 SPARC SPINT1 SPINT2 SPOCK2 SPPL2B SPRING1 SPTBN1 SPTLC1 SPTLC2 SQOR SREK1 SRP9 SRPRB SRSF1 SRSF7 SSB SSRP1 ST3GAL4 ST3GAL6 ST6GAL1 ST8SIA4 STC2 STIM1 STIP1 STOML2 STRIP1 STS STT3A STT3B STX12 STX7 SUCLA2 SUCLG1 SUCLG2 SUCO SUMF2 SUN2 SUPT16H SURF4 SURF6 SV2A SYP SYPL1 TALDO1 TAPBP TAPT1 TBCCD1 TCP1 TDRKH TECR TEX264 TF TFRC THBS1 THEM6 THY1 TIMCC TIMM10 TIMM29 TIMM50 TIMP3 TIPRL TKT TM2D1 TM2D3 TM7SF3 TM9SF1 TM9SF2 TM9SF3 TM9SF4 TMED1 TMED3 TMED5 TMED7 TMED9 TMEM106B TMEM175 TMEM214 TMEM219 TMEM248 TMEM268 TMEM33 TMEM50A TMEM50B TMEM59 TMEM87A TMEM87B TMIGD2 TMPO TMX1 TMX2 TNFRSF1A TNFRSF8 TOP1 TOR1AIP1 TOR1AIP2 TOR2A TOR3A TPI1 TPRA1 TPST2 TPX2 TRAF3IP3 TRAP1 TRMT10C TSKU TSN TSNAX TSPAN13 TSPAN14 TSPAN5 TSPAN7 TSPYL5 TUBA1A TUBA1B TUBB TXNDC15 TXNDC5 U2AF2 U2SURP UBA52 UBE2D1 UBIAD1 UGGT1 UNC93B1 UQCRC1 UQCRC2 UQCRH USP14 UXS1 VAMP5 VAPA VAPB VAT1 VCP VDAC1 VDAC2 VDAC3 VIM VKORC1 VKORC1L1 VLDLR VPS35 VPS4B VRK1 VSIR WDR1 WDR26 WDR77 XRCC5 XXYLT1 YARS1 YBEY YWHAB YWHAG YWHAQ YWHAZ ZC3HC1 ZCCHC17 ZRANB2
Column: au3c00707_si_004.xlsx-CS-Cys-oxidation-gene
Caption: au3c00707_si_004.xlsx

Genes (1369): AAAS ABCB6 ABCB8 ABCC1 ABCC2 ABCC3 ABCC4 ABCC5 ABCD3 ABCE1 ABCF1 ABCF2 ABCG2 ABHD12 ABHD16A ACAA1 ACAD9 ACADVL ACAT1 ACIN1 ACLY ACOX1 ACSF3 ACSL3 ACTB ACTN1 ACTN4 ACTR1B ACTR3 ADAM10 ADAM15 ADAM17 ADAR ADCY7 ADD1 ADGRA3 ADGRL2 ADIPOR1 ADPGK ADSS2 AFDN AGFG1 AGK AGO2 AGPAT3 AGPAT5 AGPS AGR2 AHCY AHCYL1 AHNAK AHSG AIMP2 AK2 AKAP1 AKAP17A AKR1B1 AKR1B15 AKR1C1 AKR1C3 ALAS1 ALCAM ALDH18A1 ALDH1B1 ALDH3A1 ALDH3A2 ALDH5A1 ALDOA ALG13 ALG2 ALG3 ALG5 ANAPC7 ANGEL2 ANLN ANO6 ANXA1 ANXA10 ANXA11 ANXA2 AP1B1 AP1G1 AP3D1 APEH AQP3 ARF4 ARL6IP1 ARL6IP4 ASPH ATAD1 ATAD3B ATG9A ATL2 ATL3 ATP11A ATP13A2 ATP13A3 ATP1A1 ATP1A2 ATP1B1 ATP2A2 ATP2A3 ATP2B4 ATP2C2 ATP5MF ATP6V0A1 ATP6V1A ATP8B1 ATP9A ATPAF1 ATRN ATXN2 AUH AURKA AVEN B3GALT6 B4GALT1 B4GALT4 BAG1 BAG6 BAIAP2 BAIAP2L1 BCAP29 BCAT2 BCLAF1 BDH1 BMPR2 BOP1 BPNT1 BRD2 BRD7 BSCL2 BSG BTN2A1 BUB3 BZW2 C1GALT1C1 C1orf116 C1orf159 C1orf35 C2CD2 C2CD2L C3 C5orf22 C8orf33 C8orf82 C9orf78 CA12 CAND1 CANX CAPN2 CAPN9 CAPZA2 CAPZB CARS1 CASD1 CASK CASP7 CAST CAT CBARP CBR1 CBR3 CBS CBX3 CCDC47 CCDC51 CCDC86 CCT2 CCT3 CCT4 CCT5 CCT6A CCT7 CCT8 CD109 CD151 CD2AP CD320 CD36 CD44 CD46 CD5 CD55 CD58 CD6 CD81 CD99L2 CDC37 CDC42 CDC50A CDC73 CDCP1 CDH1 CDK11A CDK5RAP1 CDKN2AIP CDS1 CEACAM5 CEBPB CEBPZ CERT1 CES1 CFL1 CHCHD3 CHLSN CHMP5 CHST12 CHST14 CIAPIN1 CIRSR CISD2 CKAP4 CKMT1A CLCC1 CLCN3 CLDN7 CLIC1 CLMN CLPTM1 CLTC CLUH CMAS CMBL CMSS1 CNBP CNNM2 CNNM4 CNOT12 CNP COG1 COG7 COLGALT1 COMT COMTD1 COPA COQ6 COQ8B CORO1C CPLX2 CPNE1 CPNE3 CPOX CPS1 CPSF1 CPSF6 CPT1A CRIM1 CRLS1 CRYZ CS CSDE1 CSE1L CSK CSNK1G1 CSRP1 CSTB CSTF2 CSTF3 CTAGE8 CTCF CTNNA2 CTNND1 CTTN CUL2 CUL3 CUL4A CYC1 CYP1B1 CYP4F11 DAP3 DARS1 DBT DCBLD2 DCPS DCTN1 DCUN1D1 DCXR DDR1 DDX1 DDX17 DDX19B DDX21 DDX23 DDX24 DDX39A DDX39B DDX3X DDX46 DDX5 DDX54 DDX6 DENR DHCR24 DHRS1 DHRS3 DHX15 DHX29 DHX30 DHX36 DHX8 DIS3L2 DKC1 DLG1 DNAJA1 DNAJA2 DNAJC11 DNAJC3 DNAJC7 DNM1L DPAGT1 DRAP1 DRG1 DSC2 DSC3 DSG2 DSG3 DSTN DTYMK DUSP23 DYNC1H1 ECHS1 EEF1A1 EEF1A2 EEF1G EEF2 EFNB1 EFNB2 EFTUD2 EGFR EGLN1 EHBP1L1 EI24 EIF2A EIF2B3 EIF2S2 EIF2S3 EIF3A EIF3B EIF3C EIF3D EIF3M EIF4A1 EIF4E EIF4G1 EIF5 EIF5A EIF5B ELAC2 ELAVL1 ELL EMC8 EML2 ENOSF1 ENPP1 ENTPD3 ENTPD7 EPCAM EPHA1 EPHA2 EPHB2 EPHB3 EPHX1 EPRS1 EPS8 EPS8L2 ERAP1 ERAP2 ERBB2 ERBIN ERCC3 ERCC5 ERI1 ERLIN2 ERMP1 ERN2 ERO1A ERP29 ESYT1 ESYT2 ETF1 ETFA ETHE1 EWSR1 EXOC5 EXOSC7 F11R FAF2 FAM120A FAM185A FAM3C FAM8A1 FAM91A1 FAR1 FARSB FAS FASN FASTKD2 FASTKD4 FASTKD5 FAT1 FBL FDFT1 FDX1 FDXR FECH FKBP4 FLAD1 FLII FLNA FLNB FOXK1 FRK FTO FUS FXR1 FXR2 FZD6 G6PC3 G6PD GALNT3 GALNT6 GALNT7 GANAB GAPDH GART GBA1 GBF1 GCLC GCNT2 GDPD3 GEMIN2 GET3 GET4 GFM1 GFPT1 GGCX GHDC GLG1 GLIPR1 GLMP GLRX GLS GLUD2 GMPPB GMPS GNB1 GNB2 GNL3 GNPAT GNPNAT1 GOLGA3 GOLPH3 GORASP2 GOSR1 GPAT3 GPATCH1 GPATCH8 GPD2 GPRC5A GPT2 GPX4 GRAMD1B GRPEL1 GRPEL2 GRSF1 GSK3A GSK3B GSPT1 GSR GSTK1 GSTP1 GTF2E2 GTF3C1 HACL2 HADHA HADHB HARS2 HAT1 HCCS HCFC1 HDAC1 HDGF HDGFL2 HDLBP HEXB HGS HIBCH HID1 HK2 HLA-A HLA-C HLCS HMGB2 HMGB3 HMGCL HMGCS1 HMOX2 HNRNPAB HNRNPF HNRNPH1 HNRNPH2 HNRNPK HNRNPL HNRNPLL HNRNPM HNRNPU HNRNPUL2 HSD17B10 HSD17B12 HSP90AA1 HSP90AB1 HSP90B1 HSPA1A HSPA4 HSPA4L HSPA8 HSPA9 HSPD1 HSPH1 HTATIP2 HUWE1 IARS1 IARS2 IBA57 IDH1 IDH2 IDH3A IDH3B IFNGR1 IGF1R IGF2R IL2RA IL6ST ILKAP IMMT IMPDH2 INCENP INPP5K INTS6 IPO4 IQGAP1 IREB2 IRF3 ISG20L2 IST1 ITCH ITGA2 ITGA3 ITGAV ITGB1 ITGB2 ITGB4 ITGB6 ITGB8 ITM2B ITPRIP JAG2 JKAMP JUP KCNK1 KDSR KHSRP KIAA0319 KIAA2013 KIF13B KIF22 KIF2A KIF5B KIRREL1 KNOP1 KRT13 KRT14 KRT17 KRT6B KRT78 KRT86 KRTCAP3 KTN1 KYNU L2HGDH LACTB2 LAD1 LAMP1 LAP3 LARP1 LARP4B LARP7 LARS1 LASP1 LCN2 LDHB LDLR LEMD2 LEMD3 LETM1 LGALS3BP LIMCH1 LLGL2 LMAN2 LMNA LMNB1 LNPEP LONP1 LPAR2 LPCAT1 LPCAT2 LPP LRBA LRPPRC LRRC47 LRRC59 LRRC8A LRRC8D LRRFIP1 LRWD1 LSM14A LSS LTBR LUC7L LUC7L2 LUC7L3 LYAR LYN LYPLA2 LYRM7 M6PR MACO1 MAFF MAP2K3 MAP2K7 MAP4 MAP7 MAP7D1 MAPK12 MAPRE3 MARCHF6 MARVELD2 MAT2A MATR3 MAVS MBOAT7 MCCC1 MCCC2 MCM3 MCM4 MCM6 MCMBP MCTS1 MDH2 MED1 MEPCE MET METAP2 METTL16 MFAP3 MFN1 MFSD6 MGRN1 MGST1 MGST3 MIA2 MIA3 MILR1 MIPEP MLPH MLYCD MMAA MMP15 MOV10 MPHOSPH10 MPZL1 MRGBP MRM1 MRM3 MRPL24 MRPL3 MRPL35 MRPL37 MRPL39 MRPL44 MRPL58 MRPS12 MRPS18A MRPS27 MRPS5 MRPS7 MRPS9 MST1R MTARC1 MTARC2 MTCH1 MTCH2 MTERF4 MTFMT MTG1 MTHFD1 MTHFD1L MTMR2 MTNAP1 MTRF1L MUC13 MUC5AC MUC5B MVB12A MYBBP1A MYH14 MYH9 MYO1B MYO1C MYOF MYORG NAA10 NAA16 NAA25 NADK2 NADSYN1 NAMPT NANS NAPRT NASP NCSTN NDC1 NDUFA10 NDUFAB1 NDUFAF4 NDUFAF5 NDUFS1 NDUFS2 NDUFS6 NECTIN2 NEDD4L NHERF1 NHP2 NIBAN2 NIPSNAP1 NIT2 NLE1 NLN NNT NOC2L NOL10 NOL6 NONO NOP16 NOP56 NOP58 NOSIP NOTCH3 NPC1 NPDC1 NPEPPS NPLOC4 NPTN NSDHL NSF NSRP1 NSUN2 NSUN5 NT5C2 NT5C3A NT5DC3 NTPCR NUBP1 NUCLEOLIN NUDCD1 NUDT8 NUFIP2 NUP155 NUP50 NUP93 NUSAP1 OAS1 OCIAD1 OCIAD2 ODR4 OGDH OGFR OLA1 OPA1 OPA3 OSBPL2 OSBPL8 OSMR OSTC P4HA2 P4HB PA2G4 PABPC4 PAF1 PAICS PAK4 PALLD PANX1 PARK7 PARN PC PCBP1 PCBP2 PCCA PCCB PCK2 PCYOX1 PCYT1A PDCD6IP PDE12 PDGFRA PDIA3 PDIA4 PDLIM5 PEPD PES1 PEX11B PFAS PFKP PGK1 PGM2 PGM3 PGP PGRMC1 PHAX PHF23 PI4K2A PICK1 PIGB PINX1 PIP4P1 PITPNA PITPNB PITRM1 PKM PLA2G4A PLAUR PLCD3 PLD3 PLEC PLIN3 PLOD1 PLOD3 PLP2 PLPP2 PLPP6 PLS3 PLSCR1 PLSCR3 PMPCB PNKD PNKP PNN PNO1 PODXL2 POLDIP2 POLG2 POLR1F POLR1G PON2 POP1 POTEE PPA2 PPIAL4E PPIG PPIL4 PPM1G PPOX PPP1R10 PPP2CA PPP2R1A PPP2R1B PPP2R2A PPP2R2B PPP2R2C PPP2R5C PPP5C PPP6R1 PRDX1 PRDX3 PRDX4 PRDX6 PREB PREPL PRKAA1 PRKAR2A PRKRA PRMT1 PRP4K PRPF19 PRPF38B PRPF40A PRRC2C PSAP PSEN2 PSMB2 PSMB8 PSMC2 PSMC3 PSMD1 PSMD11 PSMD12 PSMD2 PSMD6 PSMD7 PSME1 PSME2 PSME3 PSME3IP1 PSME4 PSMG1 PTBP1 PTBP3 PTCD3 PTDSS1 PTGES PTGES3 PTP4A2 PTPN1 PTPRA PTPRC PTPRE PTPRG PURB PUS1 PUS7 PWP1 PYCR2 PYGB QSOX2 RAB11FIP1 RAB14 RAB18 RAB21 RAB27B RAB2A RAB34 RAB3A RABAC1 RABL6 RAC1 RAC2 RAC3 RACK1 RAN RANBP1 RANBP9 RAP1A RARS1 RARS2 RB1 RBBP5 RBBP7 RBM25 RBM27 RBM39 RCC1L RCC2 RDH10 RDH13 REEP5 RETSAT RFT1 RHBDD2 RHOA RHOC RHOF RHOT1 RIOK2 RMDN3 RNF114 RNF128 RNF13 RNF149 RNF167 RNH1 RNMT RO60 RPL10 RPL11 RPL12 RPL14 RPL17 RPL18 RPL18A RPL23 RPL24 RPL27A RPL28 RPL3 RPL32 RPL34 RPL36AL RPL37A RPL4 RPLP0 RPLP1 RPN1 RPP30 RPRD2 RPS11 RPS12 RPS16 RPS17 RPS2 RPS25 RPS27 RPS27A RPS3 RPS3A RPS4X RPS5 RPS6 RPS8 RPUSD2 RRBP1 RRM1 RRP1B RRP8 RRP9 RSBN1L RSL1D1 RSRC2 RTF1 RTKN RTN4 RTRAF RUVBL1 RUVBL2 S100A10 S100A14 S100A16 S100A8 SACM1L SAE1 SAFB2 SAMM50 SARAF SARS2 SART1 SART3 SBNO1 SCAF1 SCAF11 SCCPDH SDCBP2 SDHA SDHC SDR16C5 SEC22A SEC23B SEC23IP SEC61A1 SEC61B SEC62 SEC63 SEPTIN10 SEPTIN9 SERBP1 SF1 SF3A1 SF3A3 SFN SFSWAP SGPP1 SGTA SH3PXD2B SHMT1 SHMT2 SHTN1 SIGIRR SIPA1L3 SKP1 SLC12A2 SLC12A8 SLC12A9 SLC15A4 SLC19A1 SLC1A4 SLC1A5 SLC20A1 SLC20A2 SLC23A2 SLC25A1 SLC25A10 SLC25A12 SLC25A20 SLC25A22 SLC25A4 SLC25A5 SLC25A6 SLC26A2 SLC26A6 SLC27A4 SLC2A9 SLC30A1 SLC31A1 SLC37A1 SLC38A10 SLC38A12 SLC38A7 SLC38A9 SLC39A10 SLC39A14 SLC3A2 SLC43A2 SLC44A2 SLC44A3 SLC45A4 SLC4A1AP SLC4A7 SLC5A3 SLC5A6 SLC61A1 SLC67A1 SLC6A6 SLC7A1 SLC7A2 SLC9A1 SLCO4A1 SLK SLMAP SMAD2 SMARCA4 SMARCA5 SMC2 SMNDC1 SMPDL3B SNAP23 SND1 SNRNP200 SNRNP70 SNRPN SNU13 SNX1 SOAT1 SON SORD SPART SPATS2L SPCS2 SPG7 SPINT1 SPINT2 SPOUT1 SPPL2A SPRY4 SPTAN1 SPTBN1 SPTLC1 SPTLC2 SQOR SQSTM1 SREK1 SRP68 SRP72 SRP9 SRPK1 SRPRA SRPRB SRRM1 SRRM2 SRRT SRSF1 SRSF11 SRSF3 SRSF4 SRSF9 SSB SSU72 ST14 STAT1 STAU1 STBD1 STEAP1 STEAP3 STEAP4 STIP1 STK10 STK24 STOML2 STRAP STRBP STRIP1 STT3A STT3B STUB1 SUCLA2 SUCLG1 SUCLG2 SUN1 SUPT16H SURF4 SURF6 SVIL SYNCRIP SYVN1 TACC1 TACO1 TACSTD2 TAF4 TAGLN2 TAOK1 TAOK3 TAPBP TAPT1 TARS2 TBC1D15 TBL2 TC2N TCEA2 TCERG1 TCIRG1 TCOF1 TCP1 TCTN3 TDRKH TECR TES TEX264 TFAM TFB2M TGFBR2 THBD THEM4 THEM6 THNSL1 THOP1 TIMM29 TIMM50 TIMMDC1 TIPRL TJP2 TK1 TKT TM9SF1 TM9SF2 TM9SF3 TMC6 TMC7 TMED7 TMEM106B TMEM120A TMEM131 TMEM154 TMEM161A TMEM175 TMEM184A TMEM192 TMEM209 TMEM214 TMEM248 TMEM259 TMEM62 TMOD3 TMPO TMX4 TNFRSF10C TNFRSF10D TOMM70 TOP1 TPBG TPRA1 TPX2 TRAP1 TRIM16 TRIM28 TRMT10A TRMT10C TRMT61A TRMT61B TSEN54 TSFM TSLIG3B TSPAN1 TSPAN13 TSPAN31 TSPO TSPYL1 TST TTC17 TTLL12 TUBA1A TUBA1B TUBA1C TUBB2A TUBGCP2 TUSC3 TWF2 TXLNA TXLNG TXN TXNDC11 TXNDC12 TXNDC5 TXNRD1 U2AF1 U2AF2 U2SURP UBA1 UBA6 UBE2D1 UBE2G2 UBE2L3 UBE2O UBE3A UBE4A UBIAD1 UBXN4 UBXN8 UCHL1 UCK2 UGDH UGP2 ULBP3 UNC45A UNC93B1 UPP1 UQCRC1 UQCRC2 URI1 UROD USO1 USP10 USP14 USP15 USP7 UTP14A UTP14C UTP15 UXS1 VAPA VAPB VARS1 VAT1 VCP VDAC1 VDAC2 VDAC3 VKORC1 VKORC1L1 VMA12 VPS35 VRK1 VWA8 WAC WASHC5 WDR1 WDR4 WDR43 WNT5A XK XPO1 XPOT XRCC5 XRN2 YIPF4 YRDC YWHAE YWHAG YWHAH YWHAQ YWHAZ ZC3H15 ZC3H4 ZC3HAV1 ZC3HC1 ZCCHC17 ZDHHC13 ZDHHC18 ZDHHC23 ZDHHC4 ZRANB2
Column: au3c00707_si_003.xlsx-CS-Cys-ABPP-gene
Caption: au3c00707_si_003.xlsx

Genes (1185): ABCB1 ABCB11 ABCC1 ABCC4 ABCE1 ABHD10 ACADVL ACAP1 ACAP3 ACAT1 ACAT2 ACIN1 ACLY ACO2 ACOT7 ACOT9 ACP2 ACTA1 ACTB ACTG1 ACTN1 ACTN4 ACTR1B ACTR2 ACTR3 ACVR1 ADAM10 ADAM15 ADAM17 ADAM19 ADAM8 ADCY7 ADGRG5 ADH5 ADPGK ADRB2 ADSS2 AFG3L2 AGK AGPAT5 AHSG AIFM1 AIP AK2 AKR1B1 AKR7A2 ALB ALCAM ALDH1L2 ALDH5A1 ALDH6A1 ALDOA ALG3 AMIGO2 AMPD2 ANO6 ANO9 ANP32A ANP32B ANPEP ANXA1 ANXA11 ANXA2 ANXA6 ANXA7 AP2A2 APEX1 APMAP APOH AQP3 ARF4 ARHGDIB ARHGEF1 ARL6IP1 ARL6IP4 ARL6IP6 ARPC1B ARPC2 ARRB2 ATG3 ATIC ATL3 ATP13A3 ATP1A1 ATP1A2 ATP1B1 ATP1B3 ATP2A1 ATP2A2 ATP2A3 ATP2B3 ATP2B4 ATP5F1E ATP5MF ATP5PD ATP6V1A ATP6V1G1 AZGP1 B2M B3GALT6 B3GNT2 B4GALT1 BCLAF1 BDH1 BMPR2 BPNT2 BRD3 BSG BST1 BST2 BTLA BTN2A1 BTN3A1 BTN3A2 BTN3A3 BZW1 C1GALT1 C1QBP C1orf159 C1orf35 CA9 CAAP1 CACYBP CADM1 CALR CAND1 CANT1 CANX CAP1 CAPN1 CAPN2 CAPN9 CAPNS1 CAPZA1 CAPZA2 CAPZB CASP1 CAT CBR1 CBX3 CBX5 CCAR2 CCDC47 CCR6 CCR7 CCT2 CCT3 CCT4 CCT5 CCT6A CCT7 CCT8 CD101 CD109 CD14 CD151 CD160 CD2 CD200 CD200R1 CD226 CD27 CD274 CD28 CD300A CD36 CD37 CD38 CD3E CD3G CD4 CD40 CD44 CD46 CD48 CD5 CD53 CD55 CD59 CD6 CD69 CD7 CD70 CD72 CD82 CD83 CD84 CD8A CD8B CD93 CD99 CD99L2 CDC37 CDC42 CDC50A CDK11A CELF2 CEMIP2 CERS5 CFL1 CHCHD2 CHCHD3 CHLSN CHST11 CHST12 CISD1 CISD2 CLDND1 CLEC12A CLEC2B CLEC2D CLIC1 CLTC CLTCL1 CLYBL CNN2 CNNM4 CNP CNPY3 CNPY4 COLGALT1 COPA COPB2 CORO1A CORO7 COTL1 COX20 CPD CPM CPNE1 CPNE3 CPOX CPSF6 CR1 CR2 CRELD1 CRELD2 CRIP1 CRLF3 CRTAM CRYZ CS CSGALNACT2 CSK CSNK2B CTCF CTLA4 CTSB CTSC CTSG CTSW CXCL13 CXCR3 CXCR5 CXCR6 CYBB CYC1 DAG1 DARS1 DBNL DCPS DDB1 DDX1 DDX17 DDX21 DDX24 DDX39A DDX39B DDX42 DDX5 DDX55 DDX6 DECR1 DEFA1 DEK DENR DGKA DHRS7 DHX15 DHX9 DKC1 DNAJB13 DNAJC10 DNAJC3 DNASE1L1 DOK2 DPAGT1 DPP4 DPYSL2 DSG1 DSP DSTN DUT ECH1 EEF1A1 EEF1A2 EEF1B2 EEF1G EEF2 EFNB1 EIF2S1 EIF2S3 EIF3B EIF3C EIF3D EIF3L EIF4A1 EIF4E EIF4H EIF5A EIF5B ELAVL1 ELMO1 EMB EMC1 EMC6 EMC8 EML3 ENG ENO1 ENPP1 ENPP4 ENTPD1 ENTPD4 EOGT EPHA1 EPHA4 EPX ERAP1 ERGIC3 ERI1 ERLEC1 ERMP1 ERO1A ERP44 ESD ESYT1 ETFA ETFDH ETHE1 EVI2B EXOSC1 EXOSC7 EXOSC8 EZR F11R F2R FABP5 FAM20B FAM3A FAM3C FARSB FAS FBL FCAR FCGR1A FCGR3B FCMR FCRL3 FDFT1 FERMT3 FGFBP2 FKBP11 FKBP2 FKBP4 FKBP5 FLG2 FLNA FMNL1 FNBP1 FSIP2 FUBP1 FURIN FXYD7 FYN G6PD GALNT1 GALNT10 GALNT2 GALNT6 GALNT7 GANAB GAPDH GAPDHS GART GBP2 GC GDE1 GDI1 GDI2 GFPT1 GGT1 GIMAP1 GIMAP4 GIMAP5 GIMAP8 GLG1 GLIPR1 GLIPR2 GLOD4 GLRX GLUD1 GLUD2 GNA13 GNAI1 GNAI2 GNAI3 GNAS GNB1 GNB2 GNLY GNPTG GNS GOLM2 GOSR1 GOT2 GPA33 GPD2 GPI GPR107 GPR171 GPR174 GPR183 GPX4 GRHPR GRK2 GRK6 GRN GSR GSS GSTK1 GSTP1 GXYLT1 GZMA GZMB GZMH GZMM H6PD HACL2 HADHA HAVCR2 HCCS HCFC1 HDAC1 HDGF HEXB HFE HINT1 HK1 HLA-A HLA-B HLA-C HLA-DPA1 HLA-DQB2 HLA-DRA HLA-DRB1 HLA-DRB5 HLA-E HLA-F HMGB1 HMGB2 HMGCL HNRNPA1 HNRNPA1L2 HNRNPA2B1 HNRNPA3 HNRNPD HNRNPF HNRNPH1 HNRNPH2 HNRNPK HNRNPL HNRNPLL HNRNPM HNRNPR HNRNPU HNRNPUL1 HNRNPUL2 HP1BP3 HPRT1 HS2ST1 HSD17B10 HSD17B12 HSD17B4 HSDL2 HSP90AA1 HSP90AB1 HSP90B1 HSPA1A HSPA2 HSPA4 HSPA8 HSPA9 HSPD1 HSPH1 HYOU1 IARS2 ICAM1 ICAM2 ICAM3 ICOS IDH2 IFNAR1 IFNAR2 IFNGR1 IGF2R IGFLR1 IGSF8 IL10RA IL10RB IL12RB1 IL15RA IL17RA IL18R1 IL1RAP IL27RA IL2RA IL2RB IL2RG IL4I1 IL7R ILF3 INPP5D IQGAP1 ITGA1 ITGA2 ITGA2B ITGA3 ITGA4 ITGA5 ITGA6 ITGAE ITGAL ITGAM ITGAV ITGAX ITGB1 ITGB2 ITGB3 ITGB7 ITM2B JAK1 JAM3 JTB KARS1 KCNA3 KCNAB2 KDSR KHSRP KIAA2013 KLRB1 KLRC1 KLRC2 KLRD1 KLRG1 KLRK1 KPRP KRT1 KRT10 KRT14 KRT16 KRT17 KRT2 KRT5 KRT6B KRT78 KRT9 L1CAM LAG3 LAIR1 LAMP1 LAMP2 LAMP3 LAP3 LASP1 LCK LCP1 LDHA LDHB LDLR LEF1 LEMD2 LGALS1 LGALS3 LILRA5 LILRB1 LILRB2 LIME1 LMAN2 LMCD1 LMLN LMNA LMNB1 LMNB2 LNPEP LONP1 LPAR2 LPXN LRPPRC LRRC47 LRRC59 LRRC8C LRRFIP1 LSM4 LSP1 LTA4H LTF LUC7L LUC7L2 LUC7L3 LY75 LY9 LYAR LYPLA1 LYRM7 M6PR MAN1A2 MAN1C1 MAN2A1 MAN2A2 MAP2K3 MAT2A MATR3 MBTPS2 MCAM MCCC1 MCM3 MCM4 MCMBP MCTS1 MDH1 MDH2 ME2 MELTF MESD MFAP3 MGAT1 MGAT2 MGAT4A MGAT5 MGST3 MIF MOGS MPIG6B MPO MPZL1 MRPL45 MRPL58 MTCH2 MTM1 MTMR1 MTPAP MVP MX1 MYADM MYH1 MYH9 MYL6B MYO1D MYO1G MYORG NAGA NAGPA NAMPT NANS NAP1L1 NAP1L4 NAPSA NASP NCSTN NDRG1 NDST2 NDUFA10 NDUFA7 NDUFS1 NDUFS2 NDUFV1 NECTIN2 NECTIN3 NEK7 NEK9 NEU1 NHERF1 NHP2 NIBAN1 NIP7 NIPSNAP1 NME1 NME2 NNT NOC2L NOMO1 NOMO2 NONO NOP2 NOP56 NOP58 NOTCH1 NOTCH2 NPC1 NPTN NRCAM NSDHL NT5E NUBP2 NUCLEOLIN NUP210 NUTF2 OCIAD2 OGDH OPA3 OSTC OTUB1 OXCT1 P2RX4 P2RX7 P2RY11 P4HA1 P4HB PA2G4 PABPC4 PACC1 PAICS PAK2 PARK7 PARP1 PAXX PBXIP1 PCBP1 PCBP2 PCCA PCCB PCK2 PCNA PCYOX1 PDCD1 PDCD4 PDCD6IP PDGFRA PDHA1 PDIA3 PECAM1 PEX11B PFAS PFKL PFKP PFN1 PGAM1 PGK1 PHB1 PHEX PI16 PIGT PILRA PIP4K2A PIP4P1 PITPNA PITRM1 PKM PLAUR PLBD2 PLEC PLP2 PLRG1 PLSCR1 PLSCR3 PLXNA1 PLXNB2 PLXNC1 PLXND1 PMPCB PNP POFUT1 POGLUT1 POGLUT3 POTEE PPA2 PPIA PPIAL4E PPIB PPID PPIG PPM1G PPP1CC PPP2CA PPP2R1A PRAF2 PRDX1 PRDX3 PRDX4 PRDX6 PREP PRF1 PRKAA1 PRKCB PRKCSH PRNP PROCR PRPF38A PRPF4 PRPF40A PRPF6 PRPS1 PRPSAP2 PSAP PSAT1 PSMA1 PSMA3 PSMA4 PSMA6 PSMB2 PSMB8 PSMC1 PSMD1 PSMD13 PSME1 PSME2 PSME3 PTDSS1 PTGER2 PTGFRN PTPN6 PTPN7 PTPRA PTPRC PTPRJ PUF60 QSOX2 RAB10 RAB21 RAB27A RAB7A RAB8A RABAC1 RAC2 RAC3 RACK1 RALYL RAN RAP1A RAP1B RASAL3 RB1 RBBP7 RBM25 RBM39 RBPJ RCC2 RDX RECK REEP5 RELL1 RFC4 RFTN1 RGS14 RHOA RHOC RHOG RIPOR2 RLF RNASET2 RNF149 RNF167 RNH1 RNMT RO60 ROCK2 RPA2 RPL10 RPL11 RPL12 RPL13A RPL14 RPL17 RPL18 RPL18A RPL22 RPL23 RPL24 RPL27A RPL28 RPL3 RPL30 RPL32 RPL34 RPL36 RPL37 RPL4 RPL5 RPL7 RPL7A RPL9 RPLP0 RPLP1 RPN1 RPN2 RPS11 RPS12 RPS14 RPS15A RPS16 RPS17 RPS2 RPS20 RPS21 RPS23 RPS25 RPS27 RPS28 RPS29 RPS3 RPS3A RPS4X RPS5 RPS6 RPS6KA1 RPS8 RPSA RSL1D1 RSRC2 RTCB RTN3 RTN4 RUVBL1 S100A8 S1PR4 SACM1L SAFB SAFB2 SAMHD1 SAMM50 SAR1A SATB1 SBDS SDHA SDHB SEC13 SEC22A SEC61A1 SEC61B SEC62 SEC63 SEL1L SELL SELPLG SEMA4A SEMA4D SEMA7A SERBP1 SERINC3 SERPINB9 SF1 SF3A1 SF3A2 SF3A3 SF3B1 SF3B3 SH2D1A SH3BP1 SHMT1 SHMT2 SIGIRR SIGLEC5 SIGLEC7 SIGLEC9 SIRPB1 SIRPG SIT1 SKP1 SLAMF6 SLAMF7 SLC12A6 SLC12A7 SLC15A4 SLC19A1 SLC1A4 SLC1A5 SLC20A2 SLC25A1 SLC25A22 SLC25A24 SLC25A4 SLC25A5 SLC25A6 SLC26A6 SLC27A2 SLC30A7 SLC35B2 SLC39A14 SLC39A6 SLC39A8 SLC3A2 SLC43A1 SLC43A3 SLC44A1 SLC44A2 SLC4A7 SLC5A3 SLC5A6 SLC7A1 SLC9A1 SLCO3A1 SMARCA5 SMARCC2 SMU1 SND1 SNED1 SNRPD2 SNRPD3 SNRPF SNRPN SNU13 SON SORL1 SPATA13 SPINT1 SPINT2 SPOCK2 SPPL2A SPTAN1 SQOR SRP14 SRP68 SRP72 SRP9 SRPK1 SRPRA SRPRB SRRM1 SRRT SRSF1 SRSF4 SSB SSRP1 ST3GAL1 ST6GAL1 STAT5B STIM1 STING1 STIP1 STK10 STOML2 STRAP STT3A STT3B STX7 STXBP2 SUCLG1 SUMF2 SUN1 SUN2 SURF4 SUSD1 SUSD3 SYNCRIP SYNGR2 SYP TAGLN2 TALDO1 TAOK3 TAP1 TAP2 TAPBP TBC1D10A TBC1D10B TBC1D10C TCP1 TECR TES TF TFAM TFRC TGFB1 TGFBR2 THEM6 TIGIT TIMM50 TIMP1 TKT TLN1 TLR2 TM2D1 TM7SF3 TM9SF1 TM9SF3 TM9SF4 TMC6 TMC8 TMED1 TMED4 TMED7 TMED9 TMEM106B TMEM154 TMEM259 TMEM87A TMIGD2 TMPO TNFAIP8 TNFRSF14 TNFRSF18 TNFRSF1B TNFRSF25 TNFRSF4 TNFRSF8 TNFRSF9 TNPO1 TOMM70 TOP1 TOR1A TOR1AIP1 TPI1 TPM4 TPP2 TPRA1 TPST2 TPT1 TRAF3IP3 TRAP1 TRAT1 TRMT10C TRPV2 TSLIG3B TSPAN14 TSPAN18 TSPAN5 TSPO TUBA1A TUBA1B TUBB2A TUBB6 TWF2 TXN TXNDC5 TXNIP U2AF2 UBA1 UBE2D1 UBIAD1 UGGT1 UGP2 UPP1 UQCRC1 UQCRC2 UQCRH UQCRHL UROD UXS1 VAMP5 VAPA VAPB VARS1 VASP VAT1 VCL VCP VDAC1 VDAC2 VDAC3 VIM VIPR1 VKORC1L1 VNN2 VRK1 VSIR WARS1 WDR1 XCL2 XRCC5 XRCC6 XRN2 YARS1 YBEY YWHAH YWHAQ YWHAZ ZAP70 ZC3HAV1 ZCCHC17 ZDHHC18 ZDHHC2 ZDHHC5 ZFPL1 ZRANB2 ZYX
Column: au3c00707_si_005.xlsx-CS-Cys-T_cell_redox-gene
Caption: au3c00707_si_005.xlsx

Paper: PMC10751780 (part 1 of 2)
